Paper: PMC11377030
Gene lists read by software from the paper's tables and supplementary files (Rummagene). Names were converted to human gene symbols, whatever the organism studied; row order is not kept.

Column: jib-21-2-jib-2023-0051.nxml-Table_1-Gene
Genes (6): AKR1B1, DHCR24, PGM1, PGM2, UGDH, UGP2
